Paper: PMC12661646 (part 1 of 11)
Gene lists read by software from the paper's tables and supplementary files (Rummagene). Names were converted to human gene symbols, whatever the organism studied; row order is not kept.

Column: dmm-18-052290-s1.pdf-0-Target
Genes (9): ATOH1, EN1, EN2, FOXP1, FOXP2, FOXP4, GAPDH, GBX2, SKOR2

Column: dmm-18-052290-TableS5.xlsx-Table_S5_related_to_Fig4G-Unnamed_3; dmm-18-052290-TableS6.xlsx-Table_S5_related_to_Fig4G-Unnamed_3; dmm-18-052290-TableS7.xlsx-Table_S5_related_to_Fig4G-Unnamed_3; dmm-18-052290-TableS8.xlsx-Table_S5_related_to_Fig4G-Unnamed_3; dmm-18-052290-TableS9.xlsx-Table_S5_related_to_Fig4G-Unnamed_3
Genes (14): CD46, CGAS, ETS1, HS6ST3, IGFBPL1, KIF12, MAP3K13, PAPLN, PRDM6, SHC3, SSTR1, TRDMT1, VOPP1, ZNF600

Column: dmm-18-052290-TableS5.xlsx-Table_S5_related_to_Fig4G-Unnamed_4; dmm-18-052290-TableS6.xlsx-Table_S5_related_to_Fig4G-Unnamed_4; dmm-18-052290-TableS7.xlsx-Table_S5_related_to_Fig4G-Unnamed_4; dmm-18-052290-TableS8.xlsx-Table_S5_related_to_Fig4G-Unnamed_4; dmm-18-052290-TableS9.xlsx-Table_S5_related_to_Fig4G-Unnamed_4
Genes (15): AKT3, CBLN3, CEMIP, GPC4, GPR173, HLA-DQA1, KCNV1, MPP3, MVB12B, NOSTRIN, RPS3A, SLC5A1, SNTG1, TMEM232, VWA3B

Column: dmm-18-052290-TableS5.xlsx-Table_S5_related_to_Fig4G-Unnamed_5; dmm-18-052290-TableS6.xlsx-Table_S5_related_to_Fig4G-Unnamed_5; dmm-18-052290-TableS7.xlsx-Table_S5_related_to_Fig4G-Unnamed_5; dmm-18-052290-TableS8.xlsx-Table_S5_related_to_Fig4G-Unnamed_5; dmm-18-052290-TableS9.xlsx-Table_S5_related_to_Fig4G-Unnamed_5
Genes (16): CA8, CGNL1, EMILIN3, FRMPD4, FUNDC2, GNPTG, KHDRBS2, MAPK10, NKAIN3, PXMP2, SAMD5, SLC24A4, ST3GAL6, STUM, UCHL1, WDFY3

Column: dmm-18-052290-TableS5.xlsx-Table_S5_related_to_Fig4G-Unnamed_6; dmm-18-052290-TableS6.xlsx-Table_S5_related_to_Fig4G-Unnamed_6; dmm-18-052290-TableS7.xlsx-Table_S5_related_to_Fig4G-Unnamed_6; dmm-18-052290-TableS8.xlsx-Table_S5_related_to_Fig4G-Unnamed_6; dmm-18-052290-TableS9.xlsx-Table_S5_related_to_Fig4G-Unnamed_6
Genes (13): ATP2B3, BCAN, CENPW, COL3A1, CTNNA2, HCN2, HDAC9, LIN7A, P2RX3, PDK1, PLXDC1, SLN, TAF4B

Column: dmm-18-052290-TableS5.xlsx-Table_S5_related_to_Fig4G-Unnamed_7; dmm-18-052290-TableS6.xlsx-Table_S5_related_to_Fig4G-Unnamed_7; dmm-18-052290-TableS7.xlsx-Table_S5_related_to_Fig4G-Unnamed_7; dmm-18-052290-TableS8.xlsx-Table_S5_related_to_Fig4G-Unnamed_7; dmm-18-052290-TableS9.xlsx-Table_S5_related_to_Fig4G-Unnamed_7
Genes (16): BHLHE22, BTNL9, CSMD3, DAB1, GRM5, INSM1, NBL1, NRCAM, PAQR5, PLA1A, RAB30, RAB39B, SORBS2, SULF1, TMEM215, TPBG

Column: dmm-18-052290-TableS5.xlsx-Table_S5_related_to_Fig4G-Unnamed_8; dmm-18-052290-TableS6.xlsx-Table_S5_related_to_Fig4G-Unnamed_8; dmm-18-052290-TableS7.xlsx-Table_S5_related_to_Fig4G-Unnamed_8; dmm-18-052290-TableS8.xlsx-Table_S5_related_to_Fig4G-Unnamed_8; dmm-18-052290-TableS9.xlsx-Table_S5_related_to_Fig4G-Unnamed_8
Genes (16): ADGRL3, BNIP3, BRD7, COBLL1, COL1A1, EPHA8, LEFTY1, LINGO2, LINGO3, NTRK2, OTP, PCSK1, PITPNC1, SLAIN1, STX7, SYBU

Column: dmm-18-052290-TableS5.xlsx-Table_S5_related_to_Fig4G-Unnamed_9; dmm-18-052290-TableS6.xlsx-Table_S5_related_to_Fig4G-Unnamed_9; dmm-18-052290-TableS7.xlsx-Table_S5_related_to_Fig4G-Unnamed_9; dmm-18-052290-TableS8.xlsx-Table_S5_related_to_Fig4G-Unnamed_9; dmm-18-052290-TableS9.xlsx-Table_S5_related_to_Fig4G-Unnamed_9
Genes (16): CCBE1, FRMPD2, GFRA1, LECT2, LGALS13, LYPD1, NELFB, NXPH1, OVCH2, PLEKHA6, PLPPR1, PPP1R7, RELL1, SEZ6, SSR4, VASH1

Column: dmm-18-052290-TableS5.xlsx-Table_S5_related_to_Fig4G-Unnamed_10; dmm-18-052290-TableS6.xlsx-Table_S5_related_to_Fig4G-Unnamed_10; dmm-18-052290-TableS7.xlsx-Table_S5_related_to_Fig4G-Unnamed_10; dmm-18-052290-TableS8.xlsx-Table_S5_related_to_Fig4G-Unnamed_10; dmm-18-052290-TableS9.xlsx-Table_S5_related_to_Fig4G-Unnamed_10
Genes (16): ATP10D, CASP1, CRB2, FAHD2A, FEZ1, GABRA2, GJB3, LRRC3B, LRRC4C, PAX5, PEAK1, PGM5, RERG, SCG2, TACR2, UBE2QL1

Column: dmm-18-052290-TableS5.xlsx-Table_S5_related_to_Fig4G-Unnamed_11; dmm-18-052290-TableS6.xlsx-Table_S5_related_to_Fig4G-Unnamed_11; dmm-18-052290-TableS7.xlsx-Table_S5_related_to_Fig4G-Unnamed_11; dmm-18-052290-TableS8.xlsx-Table_S5_related_to_Fig4G-Unnamed_11; dmm-18-052290-TableS9.xlsx-Table_S5_related_to_Fig4G-Unnamed_11
Genes (15): ADGRA2, AMDHD2, CHD7, ESR2, GLCCI1, ITGB1, KCNMA1, NWD2, NYAP2, PDE4B, PIN1, SLIT1, TGFB2, TLL1, ZNF804B

Column: dmm-18-052290-TableS5.xlsx-Table_S5_related_to_Fig4G-Unnamed_12; dmm-18-052290-TableS6.xlsx-Table_S5_related_to_Fig4G-Unnamed_12; dmm-18-052290-TableS7.xlsx-Table_S5_related_to_Fig4G-Unnamed_12; dmm-18-052290-TableS8.xlsx-Table_S5_related_to_Fig4G-Unnamed_12; dmm-18-052290-TableS9.xlsx-Table_S5_related_to_Fig4G-Unnamed_12
Genes (15): ANKS6, CHRM3, CLCNKA, CPXM1, EDNRB, FOXP2, GLRA1, KALRN, NTNG1, PDGFRB, PTBP2, SAMD3, SHB, SLC2A13, TBC1D1

Column: dmm-18-052290-TableS5.xlsx-Table_S5_related_to_Fig4G-Unnamed_13; dmm-18-052290-TableS6.xlsx-Table_S5_related_to_Fig4G-Unnamed_13; dmm-18-052290-TableS7.xlsx-Table_S5_related_to_Fig4G-Unnamed_13; dmm-18-052290-TableS8.xlsx-Table_S5_related_to_Fig4G-Unnamed_13; dmm-18-052290-TableS9.xlsx-Table_S5_related_to_Fig4G-Unnamed_13
Genes (15): ACTR3, BARD1, BARHL1, C1QL4, CDH6, COX8A, FAAH, ISLR2, KIT, LUZP2, MYT1L, PSD3, TCN2, TMEM237, ZNF83

Column: dmm-18-052290-TableS5.xlsx-Table_S5_related_to_Fig4G-Unnamed_14; dmm-18-052290-TableS6.xlsx-Table_S5_related_to_Fig4G-Unnamed_14; dmm-18-052290-TableS7.xlsx-Table_S5_related_to_Fig4G-Unnamed_14; dmm-18-052290-TableS8.xlsx-Table_S5_related_to_Fig4G-Unnamed_14; dmm-18-052290-TableS9.xlsx-Table_S5_related_to_Fig4G-Unnamed_14
Genes (15): AUTS2, BMPR1B, CHAD, EDA, HIGD1B, KIRREL3, KLF7, NELL2, NETO1, NFIB, PLA2G7, RGMB, SPOCK3, ST6GAL2, TSPAN13

Column: dmm-18-052290-TableS5.xlsx-Table_S5_related_to_Fig4G-Unnamed_15; dmm-18-052290-TableS6.xlsx-Table_S5_related_to_Fig4G-Unnamed_15; dmm-18-052290-TableS7.xlsx-Table_S5_related_to_Fig4G-Unnamed_15; dmm-18-052290-TableS8.xlsx-Table_S5_related_to_Fig4G-Unnamed_15; dmm-18-052290-TableS9.xlsx-Table_S5_related_to_Fig4G-Unnamed_15
Genes (15): CLDN5, DLGAP1, EFR3A, EN2, KCNQ5, LPXN, LRIG1, NEK7, PCSK2, ROR2, SEMA3A, SH3RF1, SLC35D2, SLC6A5, SLFNL1

Column: dmm-18-052290-TableS5.xlsx-Table_S5_related_to_Fig4G-Unnamed_16; dmm-18-052290-TableS6.xlsx-Table_S5_related_to_Fig4G-Unnamed_16; dmm-18-052290-TableS7.xlsx-Table_S5_related_to_Fig4G-Unnamed_16; dmm-18-052290-TableS8.xlsx-Table_S5_related_to_Fig4G-Unnamed_16; dmm-18-052290-TableS9.xlsx-Table_S5_related_to_Fig4G-Unnamed_16
Genes (15): BICD1, DGKI, EBPL, ESRRG, GRIA2, KCNH5, LDLRAD4, PLIN3, PTGER3, SH2D3C, SLC25A27, TLCD1, UNC5C, ZFHX2, ZIC1

Column: dmm-18-052290-TableS5.xlsx-Table_S5_related_to_Fig4G-Unnamed_17; dmm-18-052290-TableS6.xlsx-Table_S5_related_to_Fig4G-Unnamed_17; dmm-18-052290-TableS7.xlsx-Table_S5_related_to_Fig4G-Unnamed_17; dmm-18-052290-TableS8.xlsx-Table_S5_related_to_Fig4G-Unnamed_17; dmm-18-052290-TableS9.xlsx-Table_S5_related_to_Fig4G-Unnamed_17
Genes (15): CACNA2D1, CCDC198, CHRNA2, COL25A1, CXCL16, EDNRA, EPHA5, GAD2, IGF2BP1, KCNQ1, KLHL4, LRRTM4, MID1, PLAGL1, XPA

Column: dmm-18-052290-TableS5.xlsx-Table_S5_related_to_Fig4G-Unnamed_18; dmm-18-052290-TableS6.xlsx-Table_S5_related_to_Fig4G-Unnamed_18; dmm-18-052290-TableS7.xlsx-Table_S5_related_to_Fig4G-Unnamed_18; dmm-18-052290-TableS8.xlsx-Table_S5_related_to_Fig4G-Unnamed_18; dmm-18-052290-TableS9.xlsx-Table_S5_related_to_Fig4G-Unnamed_18
Genes (13): ACTN2, CACNB2, EML5, FLVCR2, NOTCH3, NSD1, NTM, RIN2, SCN1B, SERPINA5, TRPC3, XPO4, ZNF804A

Column: dmm-18-052290-TableS5.xlsx-Table_S5_related_to_Fig4G-Unnamed_19; dmm-18-052290-TableS6.xlsx-Table_S5_related_to_Fig4G-Unnamed_19; dmm-18-052290-TableS7.xlsx-Table_S5_related_to_Fig4G-Unnamed_19; dmm-18-052290-TableS8.xlsx-Table_S5_related_to_Fig4G-Unnamed_19; dmm-18-052290-TableS9.xlsx-Table_S5_related_to_Fig4G-Unnamed_19
Genes (14): ANO4, AQP4, DPP4, ELAVL2, EOMES, GPSM2, HDDC2, NCAN, SGK3, SKOR2, SNTB1, SSBP3, ZBTB16, ZFHX4

Column: dmm-18-052290-TableS5.xlsx-Table_S5_related_to_Fig4G-Unnamed_20; dmm-18-052290-TableS6.xlsx-Table_S5_related_to_Fig4G-Unnamed_20; dmm-18-052290-TableS7.xlsx-Table_S5_related_to_Fig4G-Unnamed_20; dmm-18-052290-TableS8.xlsx-Table_S5_related_to_Fig4G-Unnamed_20; dmm-18-052290-TableS9.xlsx-Table_S5_related_to_Fig4G-Unnamed_20
Genes (14): ARL8A, C12orf42, C8orf34, CYP26B1, GALNT17, GPI, IRS1, MYH10, NPPC, PIGX, PRTN3, QRFPR, RPS27, SNRK

Column: dmm-18-052290-TableS5.xlsx-Table_S5_related_to_Fig4G-Unnamed_21; dmm-18-052290-TableS6.xlsx-Table_S5_related_to_Fig4G-Unnamed_21; dmm-18-052290-TableS7.xlsx-Table_S5_related_to_Fig4G-Unnamed_21; dmm-18-052290-TableS8.xlsx-Table_S5_related_to_Fig4G-Unnamed_21; dmm-18-052290-TableS9.xlsx-Table_S5_related_to_Fig4G-Unnamed_21
Genes (14): ADD3, AMPH, CHST11, DMBT1, EBF1, FOXS1, GAS1, GRIK4, MAP2, MYO1B, PCDH17, SGCD, TRPM3, ZFP36L1

Column: dmm-18-052290-TableS5.xlsx-Table_S5_related_to_Fig4G-Unnamed_22; dmm-18-052290-TableS6.xlsx-Table_S5_related_to_Fig4G-Unnamed_22; dmm-18-052290-TableS7.xlsx-Table_S5_related_to_Fig4G-Unnamed_22; dmm-18-052290-TableS8.xlsx-Table_S5_related_to_Fig4G-Unnamed_22; dmm-18-052290-TableS9.xlsx-Table_S5_related_to_Fig4G-Unnamed_22
Genes (13): AKAP6, B3GAT1, DCLRE1C, ENG, MEST, NDUFB9, NETO2, NEUROD6, PAK3, PLPP4, PTPRJ, STK39, ZNF521

Column: dmm-18-052290-TableS5.xlsx-Table_S5_related_to_Fig4G-Unnamed_23; dmm-18-052290-TableS6.xlsx-Table_S5_related_to_Fig4G-Unnamed_23; dmm-18-052290-TableS7.xlsx-Table_S5_related_to_Fig4G-Unnamed_23; dmm-18-052290-TableS8.xlsx-Table_S5_related_to_Fig4G-Unnamed_23; dmm-18-052290-TableS9.xlsx-Table_S5_related_to_Fig4G-Unnamed_23
Genes (11): ADGRL2, CDH18, HLA-B, MC5R, NAV2, NKAIN2, PAX8, POU3F4, SFTPC, TFPI, VCAN

Column: dmm-18-052290-TableS5.xlsx-Table_S5_related_to_Fig4G-Unnamed_24; dmm-18-052290-TableS6.xlsx-Table_S5_related_to_Fig4G-Unnamed_24; dmm-18-052290-TableS7.xlsx-Table_S5_related_to_Fig4G-Unnamed_24; dmm-18-052290-TableS8.xlsx-Table_S5_related_to_Fig4G-Unnamed_24; dmm-18-052290-TableS9.xlsx-Table_S5_related_to_Fig4G-Unnamed_24
Genes (12): ATOH1, BASP1, CHL1, GJC1, GNAS, KERA, LRRTM3, NRP2, PRDM8, TBC1D12, TOX3, ZIC3

Column: dmm-18-052290-TableS5.xlsx-Table_S5_related_to_Fig4G-Unnamed_25; dmm-18-052290-TableS6.xlsx-Table_S5_related_to_Fig4G-Unnamed_25; dmm-18-052290-TableS7.xlsx-Table_S5_related_to_Fig4G-Unnamed_25; dmm-18-052290-TableS8.xlsx-Table_S5_related_to_Fig4G-Unnamed_25; dmm-18-052290-TableS9.xlsx-Table_S5_related_to_Fig4G-Unnamed_25
Genes (13): CACNB4, COL19A1, CRIM1, CTNNA3, CYB5A, DLG5, FAM135B, FLT1, IGFBP4, KLHL25, SLC1A6, SLC44A5, SLC4A7

Column: dmm-18-052290-TableS5.xlsx-Table_S5_related_to_Fig4G-Unnamed_26; dmm-18-052290-TableS6.xlsx-Table_S5_related_to_Fig4G-Unnamed_26; dmm-18-052290-TableS7.xlsx-Table_S5_related_to_Fig4G-Unnamed_26; dmm-18-052290-TableS8.xlsx-Table_S5_related_to_Fig4G-Unnamed_26; dmm-18-052290-TableS9.xlsx-Table_S5_related_to_Fig4G-Unnamed_26
Genes (13): CHST8, CLDN10, CNTN5, CNTNAP4, COXFA4L2, DKK1, DNAJC12, GRM1, LILRB2, NR0B1, THSD7A, WNT4, ZNF654

Column: dmm-18-052290-TableS5.xlsx-Table_S5_related_to_Fig4G-Unnamed_27; dmm-18-052290-TableS6.xlsx-Table_S5_related_to_Fig4G-Unnamed_27; dmm-18-052290-TableS7.xlsx-Table_S5_related_to_Fig4G-Unnamed_27; dmm-18-052290-TableS8.xlsx-Table_S5_related_to_Fig4G-Unnamed_27; dmm-18-052290-TableS9.xlsx-Table_S5_related_to_Fig4G-Unnamed_27
Genes (12): ADGRV1, CCDC3, CD69, GSN, HS3ST5, PAX7, RPS17, SIAH3, THSD7B, TRAF5, XKR4, ZRANB2

Column: dmm-18-052290-TableS5.xlsx-Table_S5_related_to_Fig4G-Unnamed_28; dmm-18-052290-TableS6.xlsx-Table_S5_related_to_Fig4G-Unnamed_28; dmm-18-052290-TableS7.xlsx-Table_S5_related_to_Fig4G-Unnamed_28; dmm-18-052290-TableS8.xlsx-Table_S5_related_to_Fig4G-Unnamed_28; dmm-18-052290-TableS9.xlsx-Table_S5_related_to_Fig4G-Unnamed_28
Genes (12): ABHD15, CALN1, CNTNAP2, COL24A1, GREB1, GRM3, LRRC38, OLIG3, PSRC1, SLC7A1, THSD4, VEPH1

Column: dmm-18-052290-TableS5.xlsx-Table_S5_related_to_Fig4G-Unnamed_29; dmm-18-052290-TableS6.xlsx-Table_S5_related_to_Fig4G-Unnamed_29; dmm-18-052290-TableS7.xlsx-Table_S5_related_to_Fig4G-Unnamed_29; dmm-18-052290-TableS8.xlsx-Table_S5_related_to_Fig4G-Unnamed_29; dmm-18-052290-TableS9.xlsx-Table_S5_related_to_Fig4G-Unnamed_29
Genes (11): ADAMTS17, C1QB, DENND1B, EPHA4, HNF4G, IQSEC3, KLHL14, MAL, PDE8B, SLC35F3, WNT3

Column: dmm-18-052290-TableS5.xlsx-Table_S5_related_to_Fig4G-Unnamed_30; dmm-18-052290-TableS6.xlsx-Table_S5_related_to_Fig4G-Unnamed_30; dmm-18-052290-TableS7.xlsx-Table_S5_related_to_Fig4G-Unnamed_30; dmm-18-052290-TableS8.xlsx-Table_S5_related_to_Fig4G-Unnamed_30; dmm-18-052290-TableS9.xlsx-Table_S5_related_to_Fig4G-Unnamed_30
Genes (12): AGAP1, AGO1, C10orf90, GALNT18, GCOM1, GRIA3, MISP3, MSTN, NRG1, OSCAR, RPL10, SMG6

Column: dmm-18-052290-TableS5.xlsx-Table_S5_related_to_Fig4G-Unnamed_31; dmm-18-052290-TableS6.xlsx-Table_S5_related_to_Fig4G-Unnamed_31; dmm-18-052290-TableS7.xlsx-Table_S5_related_to_Fig4G-Unnamed_31; dmm-18-052290-TableS8.xlsx-Table_S5_related_to_Fig4G-Unnamed_31; dmm-18-052290-TableS9.xlsx-Table_S5_related_to_Fig4G-Unnamed_31
Genes (12): ABCC8, ARHGAP27, B4GALT6, BCL11A, CHD2, IGF1, LNPK, NECTIN2, POLR2F, PTPRK, SMOC1, TMEM132D

Column: dmm-18-052290-TableS5.xlsx-Table_S5_related_to_Fig4G-Unnamed_32; dmm-18-052290-TableS6.xlsx-Table_S5_related_to_Fig4G-Unnamed_32; dmm-18-052290-TableS7.xlsx-Table_S5_related_to_Fig4G-Unnamed_32; dmm-18-052290-TableS8.xlsx-Table_S5_related_to_Fig4G-Unnamed_32; dmm-18-052290-TableS9.xlsx-Table_S5_related_to_Fig4G-Unnamed_32
Genes (10): ABCA5, ABCC4, CALD1, CDK14, COL6A3, FRMPD1, LRRN1, PDE6B, SLC32A1, TNC

Column: dmm-18-052290-TableS5.xlsx-Table_S5_related_to_Fig4G-Unnamed_33; dmm-18-052290-TableS6.xlsx-Table_S5_related_to_Fig4G-Unnamed_33; dmm-18-052290-TableS7.xlsx-Table_S5_related_to_Fig4G-Unnamed_33; dmm-18-052290-TableS8.xlsx-Table_S5_related_to_Fig4G-Unnamed_33; dmm-18-052290-TableS9.xlsx-Table_S5_related_to_Fig4G-Unnamed_33
Genes (8): DDX24, DDX31, DISP3, ERG, RERE, SLC35F1, SOX10, SVIL

Column: dmm-18-052290-TableS5.xlsx-Table_S5_related_to_Fig4G-Unnamed_34; dmm-18-052290-TableS6.xlsx-Table_S5_related_to_Fig4G-Unnamed_34; dmm-18-052290-TableS7.xlsx-Table_S5_related_to_Fig4G-Unnamed_34; dmm-18-052290-TableS8.xlsx-Table_S5_related_to_Fig4G-Unnamed_34; dmm-18-052290-TableS9.xlsx-Table_S5_related_to_Fig4G-Unnamed_34
Genes (9): ACSS3, ADGRF5, CALM3, CCL3L3, KRT222, KSR1, PDLIM3, QDPR, RGS7BP

Column: dmm-18-052290-TableS5.xlsx-Table_S5_related_to_Fig4G-Unnamed_35; dmm-18-052290-TableS6.xlsx-Table_S5_related_to_Fig4G-Unnamed_35; dmm-18-052290-TableS7.xlsx-Table_S5_related_to_Fig4G-Unnamed_35; dmm-18-052290-TableS8.xlsx-Table_S5_related_to_Fig4G-Unnamed_35; dmm-18-052290-TableS9.xlsx-Table_S5_related_to_Fig4G-Unnamed_35
Genes (10): ADGRD1, CLYBL, EPAS1, FKBP1C, GRB2, IGFBP5, NES, PBX4, RAB3IP, SYNJ2

Column: dmm-18-052290-TableS5.xlsx-Table_S5_related_to_Fig4G-Unnamed_36; dmm-18-052290-TableS6.xlsx-Table_S5_related_to_Fig4G-Unnamed_36; dmm-18-052290-TableS7.xlsx-Table_S5_related_to_Fig4G-Unnamed_36; dmm-18-052290-TableS8.xlsx-Table_S5_related_to_Fig4G-Unnamed_36; dmm-18-052290-TableS9.xlsx-Table_S5_related_to_Fig4G-Unnamed_36
Genes (8): CD74, CHADL, ITGB8, MYH9, OLFM3, RUNDC3A, SUMF1, TPCN1

Column: dmm-18-052290-TableS5.xlsx-Table_S5_related_to_Fig4G-Unnamed_37; dmm-18-052290-TableS6.xlsx-Table_S5_related_to_Fig4G-Unnamed_37; dmm-18-052290-TableS7.xlsx-Table_S5_related_to_Fig4G-Unnamed_37; dmm-18-052290-TableS8.xlsx-Table_S5_related_to_Fig4G-Unnamed_37; dmm-18-052290-TableS9.xlsx-Table_S5_related_to_Fig4G-Unnamed_37
Genes (7): HPN, HUNK, IGDCC4, IL18, KANK3, KNL1, UQCRH

Column: dmm-18-052290-TableS5.xlsx-Table_S5_related_to_Fig4G-Unnamed_38; dmm-18-052290-TableS6.xlsx-Table_S5_related_to_Fig4G-Unnamed_38; dmm-18-052290-TableS7.xlsx-Table_S5_related_to_Fig4G-Unnamed_38; dmm-18-052290-TableS8.xlsx-Table_S5_related_to_Fig4G-Unnamed_38; dmm-18-052290-TableS9.xlsx-Table_S5_related_to_Fig4G-Unnamed_38
Genes (10): ABCC9, AFAP1, CACNG3, MT3, RAB37, RABEP1, SLC4A4, SUSD4, TNNC1, ZNF367

Column: dmm-18-052290-TableS5.xlsx-Table_S5_related_to_Fig4G-Unnamed_39; dmm-18-052290-TableS6.xlsx-Table_S5_related_to_Fig4G-Unnamed_39; dmm-18-052290-TableS7.xlsx-Table_S5_related_to_Fig4G-Unnamed_39; dmm-18-052290-TableS8.xlsx-Table_S5_related_to_Fig4G-Unnamed_39; dmm-18-052290-TableS9.xlsx-Table_S5_related_to_Fig4G-Unnamed_39
Genes (7): ARHGAP24, EFEMP1, JOSD2, NR2F1, RTKN2, SLC2A3, SORCS2

Column: dmm-18-052290-TableS5.xlsx-Table_S5_related_to_Fig4G-Unnamed_40; dmm-18-052290-TableS6.xlsx-Table_S5_related_to_Fig4G-Unnamed_40; dmm-18-052290-TableS7.xlsx-Table_S5_related_to_Fig4G-Unnamed_40; dmm-18-052290-TableS8.xlsx-Table_S5_related_to_Fig4G-Unnamed_40; dmm-18-052290-TableS9.xlsx-Table_S5_related_to_Fig4G-Unnamed_40
Genes (8): ARHGAP20, CLEC2D, DCBLD1, FAT3, FBXL16, GK5, PPP2R2B, ZNF532

Column: dmm-18-052290-TableS5.xlsx-Table_S5_related_to_Fig4G-Unnamed_41; dmm-18-052290-TableS6.xlsx-Table_S5_related_to_Fig4G-Unnamed_41; dmm-18-052290-TableS7.xlsx-Table_S5_related_to_Fig4G-Unnamed_41; dmm-18-052290-TableS8.xlsx-Table_S5_related_to_Fig4G-Unnamed_41; dmm-18-052290-TableS9.xlsx-Table_S5_related_to_Fig4G-Unnamed_41
Genes (9): DDAH1, ERI2, KMT2E, NGFR, PDPK1, RBFOX3, TEP1, TMTC4, TRPC6

Column: dmm-18-052290-TableS5.xlsx-Table_S5_related_to_Fig4G-Unnamed_42; dmm-18-052290-TableS6.xlsx-Table_S5_related_to_Fig4G-Unnamed_42; dmm-18-052290-TableS7.xlsx-Table_S5_related_to_Fig4G-Unnamed_42; dmm-18-052290-TableS8.xlsx-Table_S5_related_to_Fig4G-Unnamed_42; dmm-18-052290-TableS9.xlsx-Table_S5_related_to_Fig4G-Unnamed_42
Genes (9): ADORA1, ARHGAP42, ATP6V1B2, CEP162, COX7C, NOTUM, PHACTR2, SRRM4, TMSB4X

Column: dmm-18-052290-TableS5.xlsx-Table_S5_related_to_Fig4G-Unnamed_43; dmm-18-052290-TableS6.xlsx-Table_S5_related_to_Fig4G-Unnamed_43; dmm-18-052290-TableS7.xlsx-Table_S5_related_to_Fig4G-Unnamed_43; dmm-18-052290-TableS8.xlsx-Table_S5_related_to_Fig4G-Unnamed_43; dmm-18-052290-TableS9.xlsx-Table_S5_related_to_Fig4G-Unnamed_43
Genes (8): CDON, CYTH1, EDN3, EIF4E3, HSPBAP1, NPS, RASSF10, SMTN

Column: dmm-18-052290-TableS5.xlsx-Table_S5_related_to_Fig4G-Unnamed_44; dmm-18-052290-TableS6.xlsx-Table_S5_related_to_Fig4G-Unnamed_44; dmm-18-052290-TableS7.xlsx-Table_S5_related_to_Fig4G-Unnamed_44; dmm-18-052290-TableS8.xlsx-Table_S5_related_to_Fig4G-Unnamed_44; dmm-18-052290-TableS9.xlsx-Table_S5_related_to_Fig4G-Unnamed_44
Genes (9): CALHM1, CCND2, CEBPA, COL4A1, DNAH17, GABRA1, MMP14, MSX2, RPL10A

Column: dmm-18-052290-TableS5.xlsx-Table_S5_related_to_Fig4G-Unnamed_45; dmm-18-052290-TableS6.xlsx-Table_S5_related_to_Fig4G-Unnamed_45; dmm-18-052290-TableS7.xlsx-Table_S5_related_to_Fig4G-Unnamed_45; dmm-18-052290-TableS8.xlsx-Table_S5_related_to_Fig4G-Unnamed_45; dmm-18-052290-TableS9.xlsx-Table_S5_related_to_Fig4G-Unnamed_45
Genes (8): CXCR4, DLC1, EHBP1, HPGDS, KIF7, NPHP3, POU3F2, RNF208

Column: dmm-18-052290-TableS5.xlsx-Table_S5_related_to_Fig4G-Unnamed_46; dmm-18-052290-TableS6.xlsx-Table_S5_related_to_Fig4G-Unnamed_46; dmm-18-052290-TableS7.xlsx-Table_S5_related_to_Fig4G-Unnamed_46; dmm-18-052290-TableS8.xlsx-Table_S5_related_to_Fig4G-Unnamed_46; dmm-18-052290-TableS9.xlsx-Table_S5_related_to_Fig4G-Unnamed_46
Genes (8): CNTN4, CYTH3, HIF3A, INTU, MELK, SHTN1, SIGLEC10, SUCLG1

Column: dmm-18-052290-TableS5.xlsx-Table_S5_related_to_Fig4G-Unnamed_47; dmm-18-052290-TableS6.xlsx-Table_S5_related_to_Fig4G-Unnamed_47; dmm-18-052290-TableS7.xlsx-Table_S5_related_to_Fig4G-Unnamed_47; dmm-18-052290-TableS8.xlsx-Table_S5_related_to_Fig4G-Unnamed_47; dmm-18-052290-TableS9.xlsx-Table_S5_related_to_Fig4G-Unnamed_47
Genes (8): CASZ1, DCDC1, GRID2, PDZD2, RBP1, SV2B, TLR1, USP31

Column: dmm-18-052290-TableS5.xlsx-Table_S5_related_to_Fig4G-Unnamed_48; dmm-18-052290-TableS6.xlsx-Table_S5_related_to_Fig4G-Unnamed_48; dmm-18-052290-TableS7.xlsx-Table_S5_related_to_Fig4G-Unnamed_48; dmm-18-052290-TableS8.xlsx-Table_S5_related_to_Fig4G-Unnamed_48; dmm-18-052290-TableS9.xlsx-Table_S5_related_to_Fig4G-Unnamed_48
Genes (8): CDH22, CDK1, CTSC, GDF10, IKZF2, ITGA1, LUM, VEGFA

Column: dmm-18-052290-TableS5.xlsx-Table_S5_related_to_Fig4G-Unnamed_49; dmm-18-052290-TableS6.xlsx-Table_S5_related_to_Fig4G-Unnamed_49; dmm-18-052290-TableS7.xlsx-Table_S5_related_to_Fig4G-Unnamed_49; dmm-18-052290-TableS8.xlsx-Table_S5_related_to_Fig4G-Unnamed_49; dmm-18-052290-TableS9.xlsx-Table_S5_related_to_Fig4G-Unnamed_49
Genes (8): AURKAIP1, CACNA1D, COL5A1, ENOX2, IGFBP7, PCSK5, RFC3, UAP1L1

Column: dmm-18-052290-TableS5.xlsx-Table_S5_related_to_Fig4G-Unnamed_50; dmm-18-052290-TableS6.xlsx-Table_S5_related_to_Fig4G-Unnamed_50; dmm-18-052290-TableS7.xlsx-Table_S5_related_to_Fig4G-Unnamed_50; dmm-18-052290-TableS8.xlsx-Table_S5_related_to_Fig4G-Unnamed_50; dmm-18-052290-TableS9.xlsx-Table_S5_related_to_Fig4G-Unnamed_50
Genes (8): ASIP, EPHB1, GDPD2, GRIN2A, NR3C1, RAB32, SYNGR2, ZP4

Column: dmm-18-052290-TableS5.xlsx-Table_S5_related_to_Fig4G-Unnamed_51; dmm-18-052290-TableS6.xlsx-Table_S5_related_to_Fig4G-Unnamed_51; dmm-18-052290-TableS7.xlsx-Table_S5_related_to_Fig4G-Unnamed_51; dmm-18-052290-TableS8.xlsx-Table_S5_related_to_Fig4G-Unnamed_51; dmm-18-052290-TableS9.xlsx-Table_S5_related_to_Fig4G-Unnamed_51
Genes (8): EPN3, FANCD2OS, IL17RE, NDST3, NOG, RYR1, SHISA4, VSTM4

Column: dmm-18-052290-TableS5.xlsx-Table_S5_related_to_Fig4G-Unnamed_52; dmm-18-052290-TableS6.xlsx-Table_S5_related_to_Fig4G-Unnamed_52; dmm-18-052290-TableS7.xlsx-Table_S5_related_to_Fig4G-Unnamed_52; dmm-18-052290-TableS8.xlsx-Table_S5_related_to_Fig4G-Unnamed_52; dmm-18-052290-TableS9.xlsx-Table_S5_related_to_Fig4G-Unnamed_52
Genes (8): CECR2, CLDN11, FREM2, GAMT, GRIK1, HABP2, IL6ST, SHANK3

Column: dmm-18-052290-TableS5.xlsx-Table_S5_related_to_Fig4G-Unnamed_53; dmm-18-052290-TableS6.xlsx-Table_S5_related_to_Fig4G-Unnamed_53; dmm-18-052290-TableS7.xlsx-Table_S5_related_to_Fig4G-Unnamed_53; dmm-18-052290-TableS8.xlsx-Table_S5_related_to_Fig4G-Unnamed_53; dmm-18-052290-TableS9.xlsx-Table_S5_related_to_Fig4G-Unnamed_53
Genes (7): CD248, CREBZF, DCC, KCNT1, SEZ6L, TBXAS1, TTYH1

Column: dmm-18-052290-TableS5.xlsx-Table_S5_related_to_Fig4G-Unnamed_54; dmm-18-052290-TableS6.xlsx-Table_S5_related_to_Fig4G-Unnamed_54; dmm-18-052290-TableS7.xlsx-Table_S5_related_to_Fig4G-Unnamed_54; dmm-18-052290-TableS8.xlsx-Table_S5_related_to_Fig4G-Unnamed_54; dmm-18-052290-TableS9.xlsx-Table_S5_related_to_Fig4G-Unnamed_54
Genes (6): ALDH1A3, ALG13, GOLIM4, RPL21, STUB1, TCIM

Column: dmm-18-052290-TableS5.xlsx-Table_S5_related_to_Fig4G-Unnamed_55; dmm-18-052290-TableS6.xlsx-Table_S5_related_to_Fig4G-Unnamed_55; dmm-18-052290-TableS7.xlsx-Table_S5_related_to_Fig4G-Unnamed_55; dmm-18-052290-TableS8.xlsx-Table_S5_related_to_Fig4G-Unnamed_55; dmm-18-052290-TableS9.xlsx-Table_S5_related_to_Fig4G-Unnamed_55
Genes (7): CENPK, GNB5, HEPN1, MAML2, NCKAP5, OAF, TSPAN18

Column: dmm-18-052290-TableS5.xlsx-Table_S5_related_to_Fig4G-Unnamed_56; dmm-18-052290-TableS6.xlsx-Table_S5_related_to_Fig4G-Unnamed_56; dmm-18-052290-TableS7.xlsx-Table_S5_related_to_Fig4G-Unnamed_56; dmm-18-052290-TableS8.xlsx-Table_S5_related_to_Fig4G-Unnamed_56; dmm-18-052290-TableS9.xlsx-Table_S5_related_to_Fig4G-Unnamed_56
Genes (8): BGN, CRHR1, E2F1, GALNT14, RGMA, SLC44A1, TCEAL2, UBC

Column: dmm-18-052290-TableS5.xlsx-Table_S5_related_to_Fig4G-Unnamed_57; dmm-18-052290-TableS6.xlsx-Table_S5_related_to_Fig4G-Unnamed_57; dmm-18-052290-TableS7.xlsx-Table_S5_related_to_Fig4G-Unnamed_57; dmm-18-052290-TableS8.xlsx-Table_S5_related_to_Fig4G-Unnamed_57; dmm-18-052290-TableS9.xlsx-Table_S5_related_to_Fig4G-Unnamed_57
Genes (7): AOAH, ARMC3, AURKB, MAPK9, MEIS2, OGN, QKI

Column: dmm-18-052290-TableS5.xlsx-Table_S5_related_to_Fig4G-Unnamed_58; dmm-18-052290-TableS6.xlsx-Table_S5_related_to_Fig4G-Unnamed_58; dmm-18-052290-TableS7.xlsx-Table_S5_related_to_Fig4G-Unnamed_58; dmm-18-052290-TableS8.xlsx-Table_S5_related_to_Fig4G-Unnamed_58; dmm-18-052290-TableS9.xlsx-Table_S5_related_to_Fig4G-Unnamed_58
Genes (7): ETNPPL, EVX1, HLA-DPA1, KRTAP5-7, PAX6, SPRYD3, TRIQK

Column: dmm-18-052290-TableS5.xlsx-Table_S5_related_to_Fig4G-Unnamed_59; dmm-18-052290-TableS6.xlsx-Table_S5_related_to_Fig4G-Unnamed_59; dmm-18-052290-TableS7.xlsx-Table_S5_related_to_Fig4G-Unnamed_59; dmm-18-052290-TableS8.xlsx-Table_S5_related_to_Fig4G-Unnamed_59; dmm-18-052290-TableS9.xlsx-Table_S5_related_to_Fig4G-Unnamed_59
Genes (8): CRISPLD1, DUSP15, DYNC1I1, ELP4, FAM163B, HES6, ISLR, MORC1

Column: dmm-18-052290-TableS5.xlsx-Table_S5_related_to_Fig4G-Unnamed_60; dmm-18-052290-TableS6.xlsx-Table_S5_related_to_Fig4G-Unnamed_60; dmm-18-052290-TableS7.xlsx-Table_S5_related_to_Fig4G-Unnamed_60; dmm-18-052290-TableS8.xlsx-Table_S5_related_to_Fig4G-Unnamed_60; dmm-18-052290-TableS9.xlsx-Table_S5_related_to_Fig4G-Unnamed_60
Genes (7): ATP10B, EBF2, GNB4, KCNC2, OGDHL, RFX2, TWIST1

Column: dmm-18-052290-TableS5.xlsx-Table_S5_related_to_Fig4G-Unnamed_61; dmm-18-052290-TableS6.xlsx-Table_S5_related_to_Fig4G-Unnamed_61; dmm-18-052290-TableS7.xlsx-Table_S5_related_to_Fig4G-Unnamed_61; dmm-18-052290-TableS8.xlsx-Table_S5_related_to_Fig4G-Unnamed_61; dmm-18-052290-TableS9.xlsx-Table_S5_related_to_Fig4G-Unnamed_61
Genes (7): CD22, ILDR2, LAMB1, SMAD9, SYNE4, TMC8, ZNF43

Column: dmm-18-052290-TableS5.xlsx-Table_S5_related_to_Fig4G-Unnamed_62; dmm-18-052290-TableS6.xlsx-Table_S5_related_to_Fig4G-Unnamed_62; dmm-18-052290-TableS7.xlsx-Table_S5_related_to_Fig4G-Unnamed_62; dmm-18-052290-TableS8.xlsx-Table_S5_related_to_Fig4G-Unnamed_62; dmm-18-052290-TableS9.xlsx-Table_S5_related_to_Fig4G-Unnamed_62
Genes (5): AFF4, EVPL, POU3F1, SCN2A, SYT11

Column: dmm-18-052290-TableS5.xlsx-Table_S5_related_to_Fig4G-Unnamed_63; dmm-18-052290-TableS6.xlsx-Table_S5_related_to_Fig4G-Unnamed_63; dmm-18-052290-TableS7.xlsx-Table_S5_related_to_Fig4G-Unnamed_63; dmm-18-052290-TableS8.xlsx-Table_S5_related_to_Fig4G-Unnamed_63; dmm-18-052290-TableS9.xlsx-Table_S5_related_to_Fig4G-Unnamed_63
Genes (6): CCDC175, NDRG1, PIRT, SOX11, STXBP2, ZNF420

Column: dmm-18-052290-TableS5.xlsx-Table_S5_related_to_Fig4G-Unnamed_64; dmm-18-052290-TableS6.xlsx-Table_S5_related_to_Fig4G-Unnamed_64; dmm-18-052290-TableS7.xlsx-Table_S5_related_to_Fig4G-Unnamed_64; dmm-18-052290-TableS8.xlsx-Table_S5_related_to_Fig4G-Unnamed_64; dmm-18-052290-TableS9.xlsx-Table_S5_related_to_Fig4G-Unnamed_64
Genes (5): CYP26A1, GNAI1, HLA-DQA2, TRABD2B, TTC7B

Column: dmm-18-052290-TableS5.xlsx-Table_S5_related_to_Fig4G-Unnamed_65; dmm-18-052290-TableS6.xlsx-Table_S5_related_to_Fig4G-Unnamed_65; dmm-18-052290-TableS7.xlsx-Table_S5_related_to_Fig4G-Unnamed_65; dmm-18-052290-TableS8.xlsx-Table_S5_related_to_Fig4G-Unnamed_65; dmm-18-052290-TableS9.xlsx-Table_S5_related_to_Fig4G-Unnamed_65
Genes (5): CKMT1A, CYBB, HECTD2, TECPR2, WNT5A

Column: dmm-18-052290-TableS5.xlsx-Table_S5_related_to_Fig4G-Unnamed_66; dmm-18-052290-TableS6.xlsx-Table_S5_related_to_Fig4G-Unnamed_66; dmm-18-052290-TableS7.xlsx-Table_S5_related_to_Fig4G-Unnamed_66; dmm-18-052290-TableS8.xlsx-Table_S5_related_to_Fig4G-Unnamed_66; dmm-18-052290-TableS9.xlsx-Table_S5_related_to_Fig4G-Unnamed_66
Genes (5): MREG, PAX3, RDH10, TM6SF1, TMEM258

Column: dmm-18-052290-TableS5.xlsx-Table_S5_related_to_Fig4G-Unnamed_67; dmm-18-052290-TableS6.xlsx-Table_S5_related_to_Fig4G-Unnamed_67; dmm-18-052290-TableS7.xlsx-Table_S5_related_to_Fig4G-Unnamed_67; dmm-18-052290-TableS8.xlsx-Table_S5_related_to_Fig4G-Unnamed_67; dmm-18-052290-TableS9.xlsx-Table_S5_related_to_Fig4G-Unnamed_67
Genes (5): FST, GPR132, PDGFRA, RPL5, WDR20

Column: dmm-18-052290-TableS5.xlsx-Table_S5_related_to_Fig4G-Unnamed_68; dmm-18-052290-TableS6.xlsx-Table_S5_related_to_Fig4G-Unnamed_68; dmm-18-052290-TableS7.xlsx-Table_S5_related_to_Fig4G-Unnamed_68; dmm-18-052290-TableS8.xlsx-Table_S5_related_to_Fig4G-Unnamed_68; dmm-18-052290-TableS9.xlsx-Table_S5_related_to_Fig4G-Unnamed_68
Genes (5): LPP, RIN3, SLC25A18, SLC39A11, TNFRSF25

Column: dmm-18-052290-TableS5.xlsx-Table_S5_related_to_Fig4G-Unnamed_69; dmm-18-052290-TableS6.xlsx-Table_S5_related_to_Fig4G-Unnamed_69; dmm-18-052290-TableS7.xlsx-Table_S5_related_to_Fig4G-Unnamed_69; dmm-18-052290-TableS8.xlsx-Table_S5_related_to_Fig4G-Unnamed_69; dmm-18-052290-TableS9.xlsx-Table_S5_related_to_Fig4G-Unnamed_69
Genes (6): ATP8B4, CA11, FGFR3, OR52A1, OSBPL1A, THRB
